Source: Rummagene, which extracts columns of genes from supplementary tables. Genes are given as human symbols even where the study used another organism, and not in the table's order.

Genes (15): LPCAT3 ELOVL7 PTGS2 LPCAT4 PNPLA2 HPRT1 ALOX12 ACSL4 SLC7A11 CHAC1 FASN LPCAT1 ALOX15 MBOAT1 ELOVL1
Column: v1.xml--Genes

Paper: PMC6525071
